Paper: PMC10224989
Source: Rummagene, which extracts columns of genes from supplementary tables. Genes are given as human symbols even where the study used another organism, and not in the table's order.

Column: 41398_2023_Article_2472.nxml--Gene
Caption: with significantly different allele/genotype counts between cases and controls: three LINE1s, three SVAs, and 3**2**  List of 38 significant nrTEs that are different between SCZ and CTRL: 3 SVAs, 3 L1s, and 32 AlusB4GALT1MRPL48PROKR2SCN5ADDX58LINC02347LRRC7NUF2TAF1BCRIM1PAX8-AS1PRKCIQDPRMIR548AJ2SFRP2TENM3ANKRD55EDIL3MIR4280ST8SIA4ADRA1BCOL12A1LINC00473TMEM178BMGAMXKR4ALDH1A1SPIN1NAV2LRRC4CGDPD4TSPAN11LIN7AFAM155AC15orf54MAFTBC1D3P2ADAMTS1
Genes (32): ADAMTS1 ADRA1B ALDH1A1 ANKRD55 B4GALT1 COL12A1 CRIM1 EDIL3 GDPD4 LIN7A LRRC4C LRRC7 MAF MGAM MRPL48 NALF1 NAV2 NUF2 PDE10A PRKCI PROKR2 QDPR RIGI SCN5A SFRP2 SPIN1 ST8SIA4 TAF1B TENM3 TMEM178B TSPAN11 XKR4

Column: 41398_2023_2472_MOESM4_ESM.xlsx-HARs-Gene_HAR
Caption: The most significant allele-wise results (pval < 0.01) among the **3**  Supplementary Table 3
Genes (12): ADAMTS1 ANKRD55 CRIM1 EDIL3 LRRC4C LRRC7 MAF NAV2 QDPR TENM3 TSPAN11 XKR4
